Gene lists read by software from the paper's tables and supplementary files (Rummagene). Names were converted to human gene symbols, whatever the organism studied; row order is not kept.

Genes (5): DPY19L3, NDUFA8, PDGFD, RAD51B, RLIM
Column: kong_skewsm_revision_v6_bhab075.docx-1-Nearest_gene
Caption: the left hemisphere is shifted anteriorly relative to the right (see Fig. 2 and **Supplementary Fig. S1**)  Click here for additional data file

Paper: PMC8328207
